Gene lists read by software from the paper's tables and supplementary files (Rummagene). Names were converted to human gene symbols, whatever the organism studied; row order is not kept.

Genes (48): CCR2, CCL20, NES, CCR6, ANGPT1, ACAN, COL10A1, TNFSF11, RUNX2, TIMP1, NGFR, TGFBR1, NGF, CXCR1, GJA1, PDGFB, FABP4, ADAMTS4, VEGFA, CCN1, PPARG, COL11A1, FRZB, COL1A2, MMP3, MMP1, IL7, CCN2, MMP13, TIMP3, GAPDH, CXCL12, TGFBR2, ACVRL1, MMP2, TNFRSF11B, ADAMTS5, NTRK1, CXCR4, SOX9, ASPN, HPRT1, CXCL8, TGFB1, TIMP2, CCL2, SPARC, GDF5
Column: ART-68-1648-s001.docx-3-Gene_Symbol
Caption: Supplementary Table 1. MRI Sequence Setting for Femoral Head Imaging Supplementary Table 2. Reagents used for immunohistochemistry Supplementary Table 3. Antibody Conjugates and Markers Used for Flow CytometrySupplementary Table 4 Assays used in the Taqman low density array (TLDA)  Click here for additional data file

Paper: PMC4941540
